Paper: PMC12076188
Gene lists read by software from the paper's tables and supplementary files (Rummagene). Names were converted to human gene symbols, whatever the organism studied; row order is not kept.

Column: crc-25-0001_table_s4_suppst4.pdf-0-Kinase
Genes (36): RPS6KA6, PTK2, FLT4, RPS6KA1, NEK2, AKT3, AKT2, ERBB2, NTRK2, HCK, EPHA5, MET, RPS6KA3, FGFR4, PIM2, RPS6KA2, SGK1, NTRK1, TSSK3, PRKCZ, PKD1, RET, PIM3, MERTK, PKD2, KIT, EPHB4, TAOK2, PIK3CB, EPHA3, CHEK2, EPHB3, FGFR1, EPHA4, PHKG1, PAK1

Column: crc-25-0001_table_s4_suppst4.pdf-1-MAPKAPK2
Genes (39): TSSK1B, AKT1, BMP2K, DDR1, WEE1, PIK3CD, NIM1K, MAP4K4, MAPK8, PKN3, SYK, EGFR, PASK, TLK1, STK38L, CHEK1, EPHA2, EPHA8, PAK3, LRRK2, PIM1, TBK1, PLK3, DAPK1, ROCK2, SGK2, ITK, NLK, TTBK1, TNK2, PHKG2, SGK3, PTK2B, AURKC, EIF2AK2, PRKCE, PLK4, TEK, CSK

Column: crc-25-0001_table_s4_suppst4.pdf-2-MARK1
Genes (37): PAK6, BLK, MST1, IGF1R, PLK1, CLK2, CIT, OSR1, EPHA1, SRM, MAPK10, MAP2K7, HIPK2, RAF1, PKN2, PAK2, ALK, HASPIN, MAP3K3, MKNK2, NEK4, SLK, PAK4, NTRK3, CDC42BPG, LIMK1, ULK3, GRK4, PRKCH, MAP3K19, MAP3K11, WNK2, MAP3K9, MINK1, SRC, FGFR3, PAK5

Column: crc-25-0001_table_s4_suppst4.pdf-3-FES
Genes (41): PTK6, DCLK2, TTK, PRKX, WNK3, ULK1, JAK1, BMPR2, MAP4K2, RPS6KA4, ROCK1, NEK9, HIPK4, PRKCD, DDR2, MAP4K5, TAOK3, MAP3K1, GRK6, MAP3K20, CLK3, CLK4, DCLK1, STK24, MST1R, STK10, TYK2, DYRK4, PRKCQ, RIPK2, ACVR1, HIPK1, MELK, MAP2K2, CAMKK2, LATS1, TNK1, FLT1, MAP2K3, STK3, STK33

Column: crc-25-0001_table_s4_suppst4.pdf-4-FER
Genes (42): GRK2, TAOK1, AAK1, MAP3K2, MARK4, PBK, LATS2, KDR, TNIK, MAP3K4, EPHB2, MUSK, INSRR, ACVR1B, TTBK2, MKNK1, MAP3K5, STK26, ROS1, MARK3, TEC, ABL2, PKN1, RPS6KA5, EPHB1, WNK1, HIPK3, SIK3, ERN1, FGFR2, GRK3, DYRK2, BRAF, DYRK1A, TLK2, ULK2, ABL1, DYRK1B, EIF2AK3, LCK, MARK2, PIK3CA

Column: crc-25-0001_table_s4_suppst4.pdf-5-PRKCI
Genes (36): ZAP70, JAK2, FRK, EPHA6, TXK, NEK1, BMX, BTK, CSF1R, DYRK3, TYRO3, IRAK4, FLT3, SIK2, MAPK9, MAPKAPK5, PLK2, MAP4K1, FGR, AXL, MAP2K1, STK25, MAP3K10, INSR, AURKB, MAPKAPK3, BRSK2, BRSK1, IRAK1, JAK3, ERBB4, EPHA7, NEK3, MAP2K5, CLK1, GAK
